Gene lists read by software from the paper's tables and supplementary files (Rummagene). Names were converted to human gene symbols, whatever the organism studied; row order is not kept.

Genes (103): ABHD14A ACTA1 AKT1S1 ANAPC11 ARHGAP45 BMF C3orf18 CAMKK1 CCL19 CD27 CD59 CD79A CDH5 CDK15 CDK6 CHST13 CIROZ CLCN6 CLEC2D CRNN CSNK1D CYP2F1 DMBX1 EDARADD ENOX1 EPHB2 FAM120AOS FLII FLT1 GLIPR1L2 HAMP HBS1L HEPACAM IFNG IPO8 ITGA2B KCNG3 KIF22 KLHL1 LNX1 LPXN LRAT LRFN5 LRRC74A MAMDC2 MARK2 MIA MMP3 MPHOSPH6 MUC7 MYL4 NACC2 NBL1 NRG1 NTRK1 OR10J1 OR3A1 PAX2 PDZD2 PGLYRP2 PIK3C2B POGLUT1 PPAN PPP1R26 PRKG2 PRLR PRRT2 PTCD2 PTGDS PUM1 PUM3 QTMAN RALA RNF125 RPS6KA5 RYBP SAMD10 SCN3B SDHD SEMA6B SEMA7A SH2D1B SHISA5 SLC52A2 SMCR8 SNN SPAM1 SSRP1 SSTR5 ST6GALNAC6 STMN4 SYNPO TAFA3 TCAP TDRD3 TEKTL1 THEM5 TMEM163 TRIM65 TSPO WDR5B ZIC1 ZNF875
Column: aging-11-102399-s003..xlsx-CpGs_information-Symbol
Caption: model included 111 CpG sites that were accurately predictive of age (regression coefficients in **Supplementary Table 2**)

Paper: PMC6914436
